Source: Rummagene, which extracts columns of genes from supplementary tables. Genes are given as human symbols even where the study used another organism, and not in the table's order.

Genes (23): ABI1, ABI2, ABI3, ACTB, ACTR2, ACTR3, ARF1, ARF6, ARPC1A, ARPC1B, ARPC2, ARPC3, ARPC4, ARPC5, BRK1, CDC42, CYFIP1, CYFIP2, NCKAP1, RAC1, RHOG, WASF1, WASF2
Column: ppat.1009713.s001.docx-0-Table_A_Genes_used_for_stratification
Caption: that regulate Salmonella-induced actin rearrangement, membrane ruffling, and/or invasion (Fig 1B, Table A in **S1**)  A: Genes used for stratification. B: Bacterial strains used in this study. C: Plasmids used in this study. D: Oligonucleotides used in this study.(DOCX)  Click here for additional data file

Paper: PMC8294491
